Gene lists read by software from the paper's tables and supplementary files (Rummagene). Names were converted to human gene symbols, whatever the organism studied; row order is not kept.

Genes (27): B3GAT1, BTLA, CCR6, CD2, CD27, CD38, CD69, CREM, CX3CR1, CXCR3, CXCR4, ENTPD1, FAS, HAVCR2, ICOS, IL7R, KLRB1, KLRC1, KLRC2, KLRG1, KLRK1, LAG3, NCR3, NT5E, TIGIT, TNFRSF4, TNFSF10
Column: 41586_2025_9087_MOESM8_ESM.xlsx-1L-Unnamed_0; 41586_2025_9087_MOESM8_ESM.xlsx-1L-Unnamed_8; 41586_2025_9087_MOESM15_ESM.xlsx-Extended_Data_Fig_6I-Unnamed_0; 41586_2025_9087_MOESM15_ESM.xlsx-Extended_Data_Fig_6I-Unnamed_10

Paper: PMC12286855
